Gene lists read by software from the paper's tables and supplementary files (Rummagene). Names were converted to human gene symbols, whatever the organism studied; row order is not kept.

Genes (6): KPNA2, CCNC, CCNB1, BCCIP, CASP3, CCNE1
Column: ijms-22-05792.nxml--GeneSymbol
Caption: compared GES-1 cells with AGS tumor cells, reporting the differential expression of six genes (**Table 2**)  Cell cycle genes differentially regulated in GES-1 and AGS cells after rhIL-33 stimulation. Using GES-1 as control cell line, we selected a subset of genes that were differentially regulated between the two cell linesBCCIPCASP3CCNB1CCNCCCNE1KPNA2

Paper: PMC8197967
